Paper: PMC11550600
Gene lists read by software from the paper's tables and supplementary files (Rummagene). Names were converted to human gene symbols, whatever the organism studied; row order is not kept.

Column: main.nxml-Table_4-Genotype_No
Genes (7): CLIC1, WHR1, PRB3, MSH5, BAG6, GPANK1, C6orf47
